Paper: PMC4647656
Gene lists read by software from the paper's tables and supplementary files (Rummagene). Names were converted to human gene symbols, whatever the organism studied; row order is not kept.

Column: 13072_2015_40_MOESM2_ESM.xlsx-Table_S2-Unnamed_8
Genes (45): DDX17 DDX21 DDX39B DHX9 EFTUD2 ELAVL1 H1-2 H2BC5 HNRNPA3 HNRNPC HNRNPD HNRNPH1 HNRNPK HNRNPL HNRNPR HNRNPUL2 ILF2 ILF3 LMNA LMNB1 MACROH2A1 MYBBP1A NOP2 NPM1 NUMA1 PABPC1 PARP1 PRKDC RAD50 RALY RPL11 RPL18 RPL26 RPL3 RPS3 RPS8 SF3B3 SMC3 SRSF1 SRSF3 SYNCRIP TOP2A VCL VIM YBX1
